Paper: PMC3924905
Gene lists read by software from the paper's tables and supplementary files (Rummagene). Names were converted to human gene symbols, whatever the organism studied; row order is not kept.

Column: 1471-2407-14-54.nxml--Unnamed_0
Caption: analysis, Bisulfite-Tag and SuBLiME, that interrogated different but overlapping portions of the methylome (Figure **1**)  Summary of genes and analysesGeneADAMTS1ANK2CA4CFDCHRDL1COL1A2COL4A1COL4A2CXCL12EDIL3EFEMP1EPB41L3FBN1FGFR2FOXF1MAFBMAMDC2MEIS1MMP2MT1MPPP1R14ASCNN1BSDC2TCF21ZSCAN18 (ZNF447)BCAT1DLX5FGF5FOXB1FOXD2FOXI2GRASPIKZF1IRF4IRX1NPYPDX1SEPT9SLC6A15SOX21ST8SIA1SUSD5ZNF471ControlsTMEFF2
Genes (43): ADAMTS1, ANK2, BCAT1, CA4, CFD, CHRDL1, COL1A2, COL4A1, COL4A2, CXCL12, DLX5, EDIL3, EFEMP1, EPB41L3, FBN1, FGF5, FGFR2, FOXB1, FOXD2, FOXF1, FOXI2, IKZF1, IRF4, IRX1, MAFB, MAMDC2, MEIS1, MMP2, MT1M, NPY, PDX1, PPP1R14A, SCNN1B, SDC2, SEPTIN9, SLC6A15, SOX21, ST8SIA1, SUSD5, TAMALIN, TCF21, TMEFF2, ZNF471

Column: 1471-2407-14-54-S2.xlsx-S1-Table_S1_Genes_downregulated_in_colorectal_neoplasia
Caption: A total of 59 conversion specific PCRs across **2**  Additional file 2: Table S1Genes downregulated in colorectal neoplasia. Table S2. Reactivation of gene expression in cell lines using 5′ 2-deoxycytidine and/or trichostatin. Table S3. Amplicons and primer pairs for Roche 454 amplicon sequencing. Table S4. Primers, probes and amplification conditions for methylation specific PCRs. Table S5. Differentially methylated genes and regions as determined by bisulfite-tag. Table S6. Differentially methylated genes and regions as determined by SuBLiME. Table S7. Methylation levels across amplicons as determined by Roche 454 multiplexed amplicon sequencing. Table S8. Methylation frequency of candidate genes as determined by qMSP. Table S9. Ingenuity Pathway Analysis: cellular location and functional grouping of the gene products. Table S10A. Ingenuity Pathway Analysis: top biological functions. Table S10B. Ingenuity Pathway Analysis: top disease functions. Table S10C. Ingenuity Pathway Analysis: top gene networks (genes from list highlighted in red). Table S11. Combined top genes and regions from bisulfite-tag and SuBLiME analysis  Click here for file
Genes (399): A2M, ABCA8, ABCG2, ABI3BP, ACAT1, ACOT13, ACTA2, ACTG2, ADAMDEC1, ADAMTS1, ADH1B, ADH1C, ADTRP, AGR3, AHCYL2, AKAP12, AKAP19, AKR1B10, AKR1B15, ALDH1A1, ANGPTL1, ANK2, ANK3, ANPEP, ANTXR1, AOC2, AOC3, AP1S2, APOE, AQP1, AQP8, ARL14, ASPN, ATP2B4, ATP8B1, AXL, BCHE, BEST2, BUD31, C1QB, C1QC, C1S, C1orf115, C3, C3orf70, C7, CA1, CA12, CA2, CA4, CALD1, CALM1, CAV1, CAVIN1, CAVIN2, CCDC80, CCL11, CCL28, CCL8, CCN1, CCN2, CD14, CD163, CD177, CD36, CDHR5, CDKN2B, CEACAM1, CEACAM7, CES2, CFD, CFHR1, CFL2, CHGA, CHP2, CHRDL1, CHST15, CITED2, CKB, CLCA1, CLCA4, CLDN23, CLDN8, CLIC5, CLU, CMBL, CNN1, CNTN3, COL12A1, COL14A1, COL15A1, COL1A2, COL3A1, COL4A2, COL6A1, COL6A2, COL6A3, COX7A1, COXFA4L3, CRISPLD2, CRYAB, CSRP1, CXCL12, CYBRD1, DCN, DDR2, DES, DHRS9, DMD, DNASE1L3, DPT, DUSP1, DUSP5, ECRG4, EDIL3, EDN3, EFEMP1, EGR1, ELOVL5, EMP1, EMP3, EPB41L3, ETHE1, EXOC3, F13A1, FABP1, FABP4, FAM107A, FAM20B, FBLN1, FBN1, FCGBP, FERMT2, FGFR2, FGL2, FHL1, FILIP1L, FKBP5, FLNA, FN1, FNBP1, FOSB, FOXF1, FOXF2, FUCA1, FXYD6, GAS1, GCG, GCNT2, GCNT3, GJA1, GLIPR2, GNB4, GNG2, GPA33, GPM6B, GPNMB, GPR15LG, GPX3, GREM1, GUCA2A, GUCA2B, GUCY1A1, HBB, HCLS1, HEPACAM2, HHLA2, HIGD1A, HLA-DPA1, HLA-DPB1, HLA-DQA1, HLA-DRA, HLA-DRB1, HMGCS2, HPGD, HSD11B2, HSD17B2, HSPA1A, HSPA2, HSPB6, HSPB8, IDH3A, IGFBP5, IGL, IL1R2, IL6R, IL6ST, IQGAP2, ITLN1, ITM2A, ITM2C, JCHAIN, KANK2, KCNMA1, KCNMB1, KCTD12, KLF4, KLHL5, KRT20, LGALS1, LGALS2, LIFR, LMOD1, LPAR1, LRIG1, LRRC19, LUM, LYVE1, MAB21L2, MAFB, MALL, MAMDC2, MAOA, MAP1B, MATN2, MEIS1, MEP1A, MFAP4, MGP, MIER3, MMP2, MMP28, MPEG1, MRC1, MRGPRF, MS4A12, MS4A14, MS4A4A, MS4A7, MSN, MSRB3, MT1A, MT1E, MT1F, MT1G, MT1H, MT1M, MT1X, MT2A, MUC12, MUC2, MUC4, MXD1, MYH11, MYL9, MYLK, NDE1, NEXN, NIBAN1, NID1, NR3C1, NR3C2, NTN3, NXPE4, OGN, OLFML3, P2RY1, P2RY14, PADI2, PAG1, PALLD, PALM2AKAP2, PAPSS2, PBLD, PCDH7, PCK1, PDCD4, PDE9A, PDGFRA, PDK4, PDLIM3, PEG10, PGM5, PHLDB2, PIGR, PKIB, PLAC8, PLCE1, PLN, PLOD2, PLPP1, PLPP3, PMP22, PNMA1, POSTN, POU2AF1, PPID, PPP1R12B, PPP1R14A, PRDX6, PRIMA1, PRKACB, PRKAR2B, PRNP, PTGER4, PTGIS, PYY, QKI, RAB31, RARRES2, RBMS1, RCAN1, RCAN2, RCAN3, RDX, RELL1, RGS1, RGS2, RGS5, RORA, SBK2, SCARA5, SCN7A, SCNN1B, SDC2, SDCBP2, SELENBP1, SELENOM, SELENOP, SEMA6D, SEPTIN6, SERPINF1, SERPING1, SFRP1, SFRP2, SGCE, SGK1, SGK2, SGK3, SI, SLC20A1, SLC26A2, SLC26A3, SLC4A4, SLC60A1, SMIM14, SMOC2, SMPDL3A, SORBS1, SORBS2, SPARC, SPARCL1, SPON1, SRGN, SRI, SRPX, SST, ST6GALNAC1, STK31, STMN2, STOM, SULT1A1, SYNM, SYNPO2, TAGLN, TBC1D9, TCEAL7, TCF21, TCIM, TDP2, TENT5C, TGFB1I1, TIMP2, TIMP3, TLDC2, TMCC3, TMEM47, TMT1A, TNC, TNFRSF17, TNS1, TP53INP2, TPM2, TPSAB1, TPSB2, TRDMT1, TRPM6, TSC22D3, TSPAN1, TSPAN7, TUBB6, TYROBP, UGDH, UGP2, UGT1A1, UGT1A3, UGT1A6, UGT1A9, UGT2A3, UGT2B15, UGT2B17, VIM, VSIG2, WWTR1, XDH, ZCCHC24, ZEB1, ZG16, ZSCAN18

Column: 1471-2407-14-54-S2.xlsx-S2-Unnamed_6
Genes (26): ADAMTS1, ANK2, CA4, CFD, CHRDL1, COL1A2, COL4A1, COL4A2, CXCL12, EDIL3, EFEMP1, EPB41L3, FBN1, FGFR2, FOXF1, MAFB, MAMDC2, MEIS1, MMP2, MT1M, PPP1R14A, SCNN1B, SDC2, SEPTIN9, TCF21, ZSCAN18

Column: 1471-2407-14-54-S2.xlsx-S3-Table_S3_Amplicons_and_primer_pairs_for_Roche_454_amplicon_sequencing
Genes (25): ADAMTS1, COL1A2, COL4A1, COL4A2, DLX5, EDIL3, FBN1, FGF5, FGFR2, FOXB1, FOXD2, FOXF1, IRX1, MEIS1, MMP2, NPY, PDX1, QKI, SDC2, SOX21, SUSD5, TAMALIN, TCF21, TMEFF2, ZNF471

Column: 1471-2407-14-54-S2.xlsx-S5-Table_S5_Differentially_methylated_genes_and_regions_as_determined_by_bisulfite-tag
Genes (31): ADCYAP1, ADGRL3, ANGPT2, AQP1, CBX8, CSMD1, DLX5, EBF3, FAT4, FGF5, FLRT2, FOXD2, FOXD3, GATA2, GDNF, GRIA2, HOXA2, HOXA5, LHX6, NKX2-2, NKX2-6, ONECUT2, OTX2, PAX1, PDX1, PHC2, SALL1, SLC32A1, SLC6A15, TRAPPC9, ZNF471

Column: 1471-2407-14-54-S2.xlsx-S6-Table_S6_Differentially_methylated_genes_and_regions_as_determined_by_SuBLiME
Genes (38): ADCY8, BCAT1, CNNM1, COL4A1, COL4A2, CYP24A1, DLX5, EFCC1, EFEMP1, EPB41L3, EVX1, FOXB1, FOXF1, FOXI2, GHSR, GSX1, HSD17B14, IKZF1, IRF4, IRX1, KRABD3, MAFB, NKX2-3, NPY, OTOP1, PDE1B, SALL1, SDC2, SLC32A1, SLC6A15, SNCB, SOX21, ST8SIA1, SUSD5, TAMALIN, ZNF471, ZNF582, ZSCAN18

Column: 1471-2407-14-54-S2.xlsx-S7-Table_S7_Methylation_levels_across_amplicons_as_determined_by_Roche_454_multiplexed_amplicon_sequencing
Genes (25): ADAMTS1, COL1A2, COL4A1, COL4A2, DLX5, EDIL3, FBN1, FGF5, FGFR2, FOXB1, FOXD2, FOXF1, IRX1, MEIS1, MMP2, NPY, PDX1, SDC2, SEPTIN9, SOX21, SUSD5, TAMALIN, TCF21, TMEFF2, ZNF471

Column: 1471-2407-14-54-S2.xlsx-S8-Table_S8_Methylation_frequency_of_candidate_genes_as_determined_by_qMSP
Genes (29): ANK2, BCAT1, CA4, CFD, CHRDL1, COL4A1, COL4A2, CXCL12, DLX5, EDIL3, EFEMP1, FOXF1, FOXI2, IKZF1, IRF4, IRX1, MAFB, MAMDC2, MT1M, NPY, PDX1, SCNN1B, SDC2, SLC6A15, SOX21, ST8SIA1, TAMALIN, ZNF471, ZSCAN18

Column: 1471-2407-14-54-S2.xlsx-S9-Table_S9_Ingenuity_Pathway_Analysis_cellular_location_and_functional_grouping_of_the_gene_products
Genes (68): ADCY8, ADCYAP1, ADGRL3, ANGPT2, AQP1, BCAT1, CBX8, CMTM2, CNNM1, COL4A1, COL4A2, CSMD1, CYP24A1, DLX5, DMRTA2, EBF3, EFCC1, EFEMP1, EPB41L3, EVX1, FAT4, FGF5, FLRT2, FOXB1, FOXD2, FOXD3, FOXF1, FOXI2, GATA2, GDNF, GHSR, GRIA2, GSX1, HOXA2, HOXA5, HSD17B14, IKZF1, IRF4, IRX1, IRX2, KRABD3, LHX6, MAFB, NEUROD1, NKX2-2, NKX2-3, NKX2-6, NPY, ONECUT2, OTOP1, OTX2, PAX1, PDE1B, PDX1, PHC2, SALL1, SDC2, SLC32A1, SLC6A15, SNCB, SOX21, ST8SIA1, SUSD5, TAMALIN, TRAPPC9, ZNF471, ZNF582, ZSCAN18

Column: 1471-2407-14-54-S2.xlsx-S11-Table_S11_Combined_top_genes_and_regions_from_bisulfite-tag_and_SuBLiME_analysis
Genes (63): ADCY8, ADCYAP1, ADGRL3, ANGPT2, AQP1, BCAT1, CBX8, CNNM1, COL4A1, COL4A2, CSMD1, CYP24A1, DLX5, EBF3, EFCC1, EFEMP1, EPB41L3, EVX1, FAT4, FGF5, FLRT2, FOXB1, FOXD2, FOXD3, FOXF1, FOXI2, GATA2, GDNF, GHSR, GRIA2, GSX1, HOXA2, HOXA5, HSD17B14, IKZF1, IRF4, KRABD3, LHX6, MAFB, NKX2-2, NKX2-3, NKX2-6, NPY, ONECUT2, OTOP1, OTX2, PAX1, PDE1B, PDX1, PHC2, SALL1, SDC2, SLC32A1, SLC6A15, SNCB, SOX21, ST8SIA1, SUSD5, TAMALIN, TRAPPC9, ZNF471, ZNF582, ZSCAN18

Column: 1471-2407-14-54-S2.xlsx-S11-Unnamed_8
Genes (40): BEND5, BRSK1, CDX2, DPCD, FGF8, FIGNL2, FLT1, GPR12, HOXA6, HOXC13, INSYN2A, KRT5, KRT72, LDB1, MGMT, OSBPL3, PAX2, PEG3, PKD2L1, POLL, PTPRH, SBK2, SHISA2, SOAT2, TAL1, TNNI3, U2AF2, ZIK1, ZNF135, ZNF154, ZNF256, ZNF304, ZNF418, ZNF444, ZNF549, ZNF606, ZNF628, ZNF667, ZNF71, ZSCAN1

Column: 1471-2407-14-54-S2.xlsx-S11-Unnamed_13
Genes (11): CD93, CST11, FOXA2, HOXC10, HOXC4, HOXC5, HOXC9, KIAA1755, NKX2-4, PPP1R16B, VSTM2L
